Paper: PMC4247496
Gene lists read by software from the paper's tables and supplementary files (Rummagene). Names were converted to human gene symbols, whatever the organism studied; row order is not kept.

Column: EJPT-5-25547.nxml--Sx
Caption: and 13.8% of males who had a score of 50 or higher on PCL-S. **Tables 1**  Mean, SD, skewness, and kurtosis of the DSM-IV-TR cluster items of PTSD, the three DSM-IV criteria of PTSD, and intercorrelations of the items (N=313)B1B2B3B4B5C1C2C3C4C5C6C7D1D2D3D4D5
Genes (10): DIO2, PLEKHM1, C4A, MAB21L3, DIO3, C3, C5, C7, C6, C2
